Paper: PMC12613221
Gene lists read by software from the paper's tables and supplementary files (Rummagene). Names were converted to human gene symbols, whatever the organism studied; row order is not kept.

Column: OpenVetJ-15-10-5146.nxml-Table_1-Gene_Name
Genes (10): GAPDH, BCL2, TNFAIP6, GPX1, HAS2, TFAM, BMP15, CASP3, SOD2, ACTB
